Paper: PMC9323682
Source: Rummagene, which extracts columns of genes from supplementary tables. Genes are given as human symbols even where the study used another organism, and not in the table's order.

Column: materials-15-04905.nxml--Number
Caption: total, with 3 dumbbell-shaped specimens in each group. The mixing ratio is shown in **Table 6**  Matrix mix ratio of ECC materialsD1D2D3D4D5D6D7D8D9
Genes (6): ACKR2 CENPX DIO2 DIO3 MAB21L3 UBA7
